Paper: PMC7619458
Gene lists read by software from the paper's tables and supplementary files (Rummagene). Names were converted to human gene symbols, whatever the organism studied; row order is not kept.

Column: EMS218125-supplement-Supp_Table_4.xlsx-Convergent_all_clusters-Gene
Genes (2208): PRKCE, NLGN2, KCTD8, LTA4H, BTBD9, SLC30A4, INHA, PDE4A, NRXN3, INPP5E, BEGAIN, REL, NR3C1, TEF, GABRA5, ADIPOR2, RCOR2, GRIK2, PDE1C, ARHGEF7, RGS4, LMTK2, DGKQ, DPP6, S100A11, SHH, KDM4A, ZNF622, MST1R, RPL37, INPP5J, SLC39A7, ESRRA, SNCB, SLITRK2, METAP2, VPS33B, PROKR2, CAMK1, CACNG3, SV2B, GPR37L1, RXRA, GNA11, SIGMAR1, RXRB, CHD4, PATZ1, ZXDC, CACNB4, ABHD17A, CNNM2, FBXO2, PSD3, CAPN2, RPL6, KCNC2, P2RY1, SLC25A32, EED, LRRK1, FDPS, EPHA5, MBD2, SLC25A43, GABPB2, CPLX1, SNCA, GPR149, DRP2, YWHAH, RIMBP2, LRFN4, RPS18, MAP3K6, LIMK1, BRD8, GATM, NF1, HIVEP2, EHMT1, PTGER3, ZSCAN12, SLC1A2, CYP4X1, BRWD3, ZFP62, ARID5A, VAPB, ARHGEF15, TBC1D24, GRIP1, CTTN, DPP9, RCOR1, CYFIP2, COMT, UBE2D1, BHLHE40, RGS2, PLCB3, PVR, SMAD1, ZNF496, LRRK2, GPR26, PCBP2, APOE, HDAC11, PLCB4, PDE11A, ZNFX1, DBP, STX12, TFAP4, MGLL, ZNF513, L1CAM, OGT, SCRIB, FEZ1, VPS29, LRRTM2, SLC35D1, PDE8B, FMNL2, GRID2, RB1, BCL11B, NUMBL, CTSB, RAPGEF2, SALL2, EPB41L3, KCNS1, RAB8B, BPTF, CAPN15, MTA1, ARHGEF2, MAPK10, ZBTB1, ZNF8, ATP1B1, ZKSCAN8, ZNF629, TRPM7, DHX58, TRPV2, LATS2, ZNF787, TGFB1, SLC22A23, HES6, ZNF704, NR3C2, IFNGR1, STK4, SMARCC1, DNM1, SCRT2, IRF2, ABCC10, ZNF655, ABL2, TBX3, RPS6KL1, ZFP91, ZNF503, PIP5K1A, USP5, PNCK, RFX1, PTK7, FCHO1, ACACA, HRH1, ARAF, GABRA3, ELFN1, RPL29, SLC30A6, RIMS1, DEAF1, CEBPZ, WRN, CACNA1D, SFXN2, IRAK3, SLC12A7, ADAMTS2, INSRR, EGR1, IRF3, CPT1A, ZNF287, SLCO3A1, PKDCC, ERF, LGI1, PRKCI, ZNF182, NSG1, TOX2, CADM4, BSN, DGAT1, KCNT1, F2RL1, FYN, CDC7, HTT, CRTAC1, SGPP1, ARNT, PDE7A, EIF4B, ZFP3, MIB2, ARID3A, RPS15, IL1R1, POU6F2, MCTP2, AKAP9, ATF7, PPID, NRXN2, DGKI, POU4F3, ARID5B, KL, PRKAA2, IRF1, ARL8B, SLC35F6, AAK1, GNG2, HSP90B1, ADGRB1, CPSF2, STAT6, PRKX, CADM3, CAMK1G, ARPC1A, GPR160, KDM2A, GRM4, ZNF521, FOXN2, AMPH, HOXB5, BRD1, NFE2L2, SNX14, E2F5, MDM2, KPNA1, RBCK1, TSC2, GLIS1, PRKAG2, NCOR2, FZD8, CLCN5, MTA3, CTBP1, PIK3CA, CREBBP, EEF1D, HNRNPM, ZNF414, LRRFIP1, SLC35G1, SLC35B2, ROR2, NR1H2, TNIK, ZHX1, SLC25A16, CFLAR, SLC6A17, VAMP3, TLK1, NPY1R, STX1B, ZNF580, ECE1, ADNP2, EIF2B2, ZNF25, CYLD, IL1RAP, KAT2A, ZNF398, CALCB, ZNF394, HDAC6, RAB10, MAL2, PDIK1L, TRIB3, ARFGAP1, TERF1, HMGXB4, NLGN3, CPQ, ZNF2, IFNGR2, GPRC5B, BCAN, NTNG1, DGKA, TUBA4A, RGS7BP, DAG1, ARID4A, AEBP2, EPHB6, CSDC2, WDR7, CTSK, BCL11A, KCNS2, HTRA1, FZD7, PTPRG, NRN1, SWAP70, UNC13A, ZNF605, HOXB6, EPS8, HSPA5, PPP1R9A, FOXN3, TBC1D2B, APP, RNPEPL1, ZNF384, CRY1, CLOCK, HCN3, HAT1, SMAD5, SCG2, SORCS3, CXCL16, CLPTM1, CSRNP3, RNF220, NUAK1, GPBP1, IGSF11, SLC35B4, ZNF691, TOP1, TRPM3, TYMS, FOXP2, ZNF148, EIF3D, SYT10, ACER3, ATF6B, HOXB8, ZDHHC17, IDH2, MNT, PDE1B, ADGRG2, ZNF408, PI4KA, OTUB1, PTH1R, PPIA, SYN2, HIP1R, CRTC1, ZNF517, UBE3B, ADAM8, GLRB, EIF3B, LRFN3, DNMT1, STAT5A, UBTF, MIB1, EIF1AX, IRAK2, MBTPS1, PRKCA, ROGDI, WFS1, RAB8A, RPL11, BCHE, BCL2, SGMS2, NEO1, SIRT6, FLNA, LRFN2, NR2C2, NOX4, C1QBP, HOXB4, SLC35A5, STXBP1, ADAM22, FBXO45, NSF, NSMF, HMGA1, CBFB, CNTFR, MAP2K5, IRAK1, PIAS3, PLPP1, ENPP1, KHK, VEGFA, SYT9, JAK1, PIK3CB, KDM5B, PTPRN2, XIAP, AP2A2, ZNF653, TAX1BP1, ZNF189, AP1B1, FKBP5, SCN10A, OPCML, DYRK1B, PTP4A3, DACH1, SMPD1, DNAJC5, SEMA3F, MAGI1, RPS6KA3, SCX, ZNF276, NPTX1, SYT12, GRK6, TENM2, TAGLN3, FLRT2, NRF1, BAZ1A, NT5C, AGAP2, TSC22D1, WDHD1, MAFG, PLA2G7, MAP2K4, POU2F1, USP2, AKAP1, ETV1, GRK5, PAK2, SLC25A10, LZTS3, CLMP, RIOK1, ZNF180, EBF4, ELAVL2, KIF2A, OSMR, RIMS3, ZBTB39, F2RL2, TRPA1, SMYD2, GNAZ, GNAO1, ANK3, NECAP1, RELT, PRMT6, TENM1, VPS35, GAP43, RYK, SPTSSA, TCF3, SLC25A53, SLC25A26, CDC50A, ARPC5, IKZF2, ADRA2C, CYP51A1, ZSCAN18, NLRX1, SLC43A3, ARFGAP3, ZNF322, ADCY9, CELSR1, STAT2, GPR19, SLC3A2, ZNF664, AXL, CACNA1B, MAP4K5, ITGB3, MYLK, PRICKLE2, FNTB, SLITRK5, WNT6, PACSIN2, TFE3, AP2M1, GPR75, EBF2, SEMA4F, RSPO1, SLC45A3, MAOA, FAM81A, ZBTB7C, SYNJ1, DMTF1, STXBP5, ANXA5, MAPK1, SLC35G2, HOXC10, BUB1B, SACM1L, TNK2, ANO6, ZNF280D, PTPRE, CCL2, TRPM4, RIMS4, CABP1, GRIA4, DGKZ, ATP11A, CBLB, TESK1, GRB2, CPEB4, SLC4A8, STRN, ATP2B1, ADAMTS9, PRAF2, ADCY2, GABRG3, KATNA1, RIPK2, SYT2, CYP39A1, MDGA2, EHD1, INPP5B, FBXO11, RABAC1, AHCTF1, CACNA1A, EIF5B, HDAC3, SLC25A14, FGF5, CAMK2A, RBBP9, TTBK2, EPS15L1, KCNN4, PTGER2, STX16, PIAS4, GTF2IRD1, SCRT1, RET, EFR3A, BCL2L1, TMEM163, TUFM, SYT11, SEMA4C, NT5M, CRELD1, DCX, HSF2, ZBTB40, WNK2, NT5C3A, TPCN2, IMPDH1, KIF5C, ZNF668, RPL26, ACVR1, RAB27B, RAB5C, SEC22B, STRN4, TFAM, NEDD4L, LNX1, AHR, GIT1, AZIN2, KLF5, LCK, LY96, BCR, SETDB1, ACKR1, LHCGR, ZNF319, GPR153, RABGEF1, PAFAH2, SPTBN2, ELMO1, ABL1, GATAD2A, PCDH10, ELK1, CSRNP2, BRSK1, ATP1A1, TXNRD1, RPS6KA5, NEK4, PPP3R1, SLC4A4, IFIH1, PSMB2, CASK, SLC4A2, ORAI1, PRDM10, RARG, NEK6, MKNK1, PTGER4, ATP6AP2, FOXJ2, ZNF317, SLC38A10, E2F3, CLCN2, E2F1, SLC8B1, EVI5, ATG5, ZBED4, NFIB, EDNRA, PRDM11, ARHGAP44, SLC16A12, ADAMTS1, ZNF628, SLC44A1, VAMP1, PPP3CB, RPS27, PIK3C3, PDE3A, CACNA1H, RAB11FIP3, TSC1, SV2A, HOXC8, ABCD1, PSMB6, SAMD8, IRAK4, CUX1, THRA, CTSF, NFYA, ZNF687, MAP3K4, USF2, PDK2, SLC30A7, TAOK1, KCNAB2, NPAS2, SGMS1, HUNK, ZNF711, HMG20A, SYNCRIP, DCLK2, GPR162, MAZ, KCNK18, SLC19A1, LAP3, CNBP, EPN1, NEDD4, ADGRE5, KDSR, TRIM3, BCL3, MYCN, BAIAP2, DISC1, ADGRB2, RAP1B, PLPP2, SNAP25, SLC41A1, CHMP4B, ZNF444, TRIM9, ZNF32, CAPZB, ADAMTS10, GSG1L, CAMKK2, GGH, RHOB, ATP7A, FOXP1, CSNK1G2, PMS1, SKP2, PEG3, KAT6A, TBX2, TYK2, KIF5B, GPC6, NFATC3, FASN, ZBTB37, ZNF524, REPIN1, CLSTN1, VEZT, BBX, SLC26A11, OGG1, PARP14, MAST2, AP1G1, PRICKLE1, GATAD1, RAB35, PTPN1, MAFK, NR2F1, AKAP7, PKD2, APLP2, SLC24A2, EIF4G3, ENAH, CDK12, LINGO1, PLAGL2, CLU, IL4R, NFXL1, YBX1, ASPNAT, EPAS1, HNRNPAB, PSEN1, STAT3, MPC1, ZBTB38, CA2, MARK3, RFXANK, PRKG1, ZEB2, ANKS1B, ABHD6, ATF6, NCOR1, TIAM1, TNFSF13B, CDK5R1, LGALS3, ILK, SCN9A, WASF2, GRIA3, SOX11, NFIA, MMP24, IMPA2, HRAS, PTCH1, PFKFB3, PIM3, ELF1, LIN7B, DDAH2, TTYH1, CAMK2B, KCNMB4, BAP1, VCP, PPME1, TGFB2, SLC38A1, ZNF281, PSMD14, ESR1, GSK3B, GUCY1A2, FOXO3, NGEF, SLK, SLC15A2, SETD2, CACNA1I, ATP11B, FGF1, VAPA, PLXNA1, NFIX, ZNF512B, CTSZ, PGRMC2, DPYSL5, CNTNAP2, YY1, MKLN1, METAP1D, SLC17A6, EXOC3, TRPC5, MICU3, ZNF768, HSPA2, PHF2, TSC22D3, SLC7A7, SLC2A9, RMDN3, DGKE, FOSL2, SLC35F2, GJA1, ZBTB43, MATK, ZNF623, SLITRK4, NPEPL1, DPYSL3, SEMA4B, AFF4, MXI1, GABRA2, FOLH1, TPP2, TSPAN7, ZNF341, AQP11, CYP4B1, ANP32E, DAPK1, TADA2B, RBP1, IKZF5, ZBTB8A, HIF1A, SFXN1, PNPLA2, FCHO2, PPP3CA, DPP8, DAPK2, ZNF407, L3MBTL4, MAP3K3, CALR, GGCX, PAK4, NIM1K, KCNC4, LIN28B, PDE12, RAF1, SIX4, ZNF410, PKNOX2, HTR3B, GPR21, INPPL1, ATP6V1D, IL18, ARNT2, NEFL, CYTH1, CDK5, ZNF23, KCNF1, EDNRB, SCAMP5, STX2, DVL1, NIPA2, TESK2, CRBN, IL11RA, SLC1A5, CACNA2D3, SLC4A10, HAPLN1, SLC35F1, PLA2G3, ZHX2, VPS45, TRHDE, SLC4A7, SPTB, ALDOC, SIX1, AGAP3, CPEB2, CREBRF, SGPL1, ENTPD2, CDK15, FOXJ3, CRMP1, SH3GL2, CREB3L2, TWF2, NOS1, ZFPM1, NEK9, SLC6A7, KCNJ3, TCF12, RGS19, STRADA, LIMK2, ZBTB18, MCAM, ZNF213, SLIT2, TPD52, ENG, SP2, ITPKC, ZNF574, ZNF112, SLC38A2, SLC20A1, FOXO4, SARM1, KIF17, ADGRA3, KCNK4, ZNF827, PSAP, PSEN2, LONP1, TAC1, TFEB, NOD1, SNAP23, CACNG7, HOMEZ, VRK1, SRC, SNX27, PCCB, ATG7, FLT3, SLC39A11, CAMK2G, RGS7, CACNA1C, POMC, ABCB8, FXYD1, CTNS, NEGR1, RPS6KA2, KDM1B, MYH10, EIF4G1, ZNF12, FOXK2, SNX6, CPE, ZNF282, SEMA7A, SRCIN1, MDGA1, STK11, CA7, STRADB, HMG20B, SLC4A11, SLC45A4, HOXD9, PASK, SLC35F3, SLC12A4, GPR61, FXR2, FOSB, GRIK4, RBAK, ACSS2, SLC29A2, NT5E, CELSR2, CDK10, RNF138, SYNGR1, CYP20A1, SLC9A9, SLC35E2B, ATAD2B, NEK8, PLA2G6, KCNH8, LRP4, BRD3, FGFR1, PRKAG1, LAG3, PTK2B, SAMD11, ATP9A, SLC17A8, CORO1A, LETMD1, HDAC8, CORO1B, SYNPR, GDI1, KLF11, MPDZ, TOX, RPH3A, NUDT3, MAP3K11, XPO1, PLXNB1, E2F2, CPEB3, ZNF263, SPEG, PRDM4, ASIC2, KCNQ3, SLCO5A1, ZBTB20, ATP1A3, LMTK1, TMEM230, ZNF770, RPS6KA6, KDM6B, RRM1, ARL6IP5, PPT1, SUSD4, FURIN, ZNF771, SST, PPARD, SAMD4A, IMPDH2, CALD1, PLCG1, GPR158, TET2, TOX3, TPCN1, FAAH, LCORL, ZSCAN29, EZH1, AP1G2, WIPF3, GZF1, CUX2, PEPD, TASP1, ZBTB35, NRP2, TMEM165, INPP5K, SLC25A40, NPR2, CSPG5, MAGI2, ITGA3, CSRNP1, MARCKS, SPP1, CDIP1, ZNF436, CSMD2, RUNX1, ATMIN, ADCYAP1, STX7, ZNF689, PNKD, ZBTB25, NIPAL2, ATP6V1A, IL17RA, ZNF697, BCLAF1, SLC2A6, POU4F2, CCR10, RPL24, ZFP41, MCTP1, NSMAF, RPL28, SYT1, KAT8, CREB3L1, ITGB8, PTPRF, DNAJC6, TAP1, TCF19, FOXO6, ABCC8, MYO9A, NFKB1, UNC13B, MPDU1, MSC, KIF21B, PBX3, PJA2, PFN2, ZBTB6, MICU1, NLK, EIF2AK4, APH1A, THRB, BRAF, RFX3, SHOX2, SLC25A23, SLC35A4, PIM1, EPHA10, ZFP36L1, PALM, PARP1, MEF2C, ATP13A1, DGCR8, PIEZO2, HCN1, PLPP3, PLXNA4, LAMB2, ZBTB49, ADGRD1, ERBB3, KCNG1, TP53, TNKS2, P2RX4, APBA2, DAAM1, ZBTB2, TGOLN2, SCN3A, NFAT5, LTBR, ADD1, SCRN1, GFRA2, RUNX2, CADM2, INSR, KAT5, ELMOD1, CTSD, RPS4X, EFNA2, PRDM12, RNF216, XPNPEP1, VGF, CSNK2A2, DAGLB, EIF2AK3, PPM1H, ASH1L, ABLIM1, ZBTB33, YES1, MAPK14, STK10, RAC3, PREP, KLF7, KDM4C, MTA2, PDGFRA, GSTO1, NPTN, ABCB7, MYT1L, STAU2, PLK4, LGR4, PSD, CACNA1E, VPS16, SLC25A15, GTF3C4, ABCB9, WLS, ZNF45, AP1S2, NAPEPLD, IL15RA, ATP2C1, BHLHE41, LMTK3, RPS6KA1, PC, GJC3, SLC39A1, SLC7A8, RDX, GPX4, SLC25A11, IMPA1, SCN11A, RFX5, SLC48A1, KCNS3, NCAM1, PRKAB2, RPL7, HNRNPUL2, KIAA1549, CACNB1, NOTCH2, ZNF652, SOX5, AMOT, ZNF536, EPN2, ADCY1, NALCN, PDK3, GRN, MAP2K1, HIPK2, ZFHX4, LSAMP, ABCA5, PIK3C2A, ATP6V1H, PRNP, ZNF511, EIF3F, STK16, ZNF706, KSR1, IQSEC1, ERC2, HOXD4, IL17D, EPHA3, NCKAP1, SLC17A7, ATP9B, PGR, KIF1A, PTGFR, ZNF606, NOTCH1, MFN1, UBE3A, SLC25A39, MBD3, SMDT1, AQP1, ITPR1, RNPEP, LETM2, ZBTB5, ADCY3, TUB, STK17B, ZNF777, DAGLA, GRIP2, EIF4EBP1, TPRA1, ITGA2B, SMPDL3A, ATP6V0A1, CRLF2, PRKCH, TIPARP, GGCT, PKMYT1, CD274, KDM3B, ADGRB3, CARHSP1, HOMER2, DPP3, LIFR, TSHZ3, GJC1, MPC2, MAF, KDM8, CERS6, CLPP, ITGAV, IKZF3, MGA, MLYCD, MBD4, CPNE4, PARN, HDAC1, CNTN1, CLK2, XPR1, SCN5A, IL31RA, SLC25A17, RPS20, ACVR2B, NSD1, ALDH9A1, ZFHX3, GABRG2, DNPEP, VEGFB, VCAN, RGS3, KIF1B, STK24, MEIS1, SLC9A6, STAU1, SLC35D2, GLS, ZNF217, PCDH9, FARP1, ZNF420, ASIC3, PPP2R1A, KCNH2, IL13RA1, IDE, STAT1, RPS6, WNT2B, TMEM108, ZNF24, MTF1, SMPD3, VPS18, SLC25A12, CDK13, ATAD1, ZSCAN26, RAB6B, SIRT4, HRH3, RYR2, BACH2, NR4A1, GPR22, ARRB1, CPEB1, RGS11, ADGRL2, BSG, F3, TEC, SLC35F4, DYNLL2, DGAT2, RSPO2, MLX, MAP3K9, KCNH6, PARK7, HTR1B, PURG, CHGA, DPP7, SCAMP1, NCAM2, MAPK13, PLXND1, CDK17, ZNF316, MTOR, CNIH3, HMBOX1, ETV3, NKRF, ITPKB, ID1, PLCB1, UNC13C, MPP1, SYNGR3, SYNPO, SLC39A13, GPR135, CEBPB, SLC29A4, NRG3, PTPRA, ASIC1, HCN2, TLR4, SYNDIG1, MAP1A, KAT7, ERN1, ATG9A, KIF3A, CAMTA1, FRMPD4, RAB3C, BACE1, NHLH2, ECE2, KALRN, CLTA, RORA, ZMYND11, SPNS2, GIT2, SENP1, CNKSR2, OPRM1, MAOB, SLC35B3, RAB18, DSTYK, ARID3B, ZFHX2, ISL2, SV2C, ZNF397, SLC10A3, LRRTM3, ZNF385A, NLGN1, ILDR2, ZNF445, SCYL1, NR6A1, MAP3K13, PLEKHG5, ZNF467, TMUB1, DPYSL2, ZNF646, ADAMTS5, GPR139, GNG4, PRKACA, ZNF516, HOMER3, ZHX3, PLCD1, HOXA9, TLN2, CNTNAP1, MXD4, RAB11A, PDE6D, PAK3, KCNH7, AP3M2, CALB1, KSR2, LPAR1, TGFBR3, RAPGEF4, ATG16L1, MAST4, KCND3, RHOA, CLCN4, KDM1A, ACVR1B, PARP12, PPP1R9B, LHFPL4, SLC16A6, LEF1, IL10RA, ZZZ3, UCP2, GART, DAPK3, JMJD6, DNAJC1, BRPF3, GRIPAP1, USP46, SLC51A, KCNQ2, MXD1, AFF2, NRG2, CSNK1A1, DOCK10, SLC25A33, NTRK2, P2RY2, TWF1, DLG1, MPST, SLC6A6, PCCA, SPTAN1, GNB2, NUFIP1, STX3, ZBTB44, RGS6, SLC7A1, ZNF575, ABCD3, PLEK, MADD, PIP4K2A, POLG, ARHGAP39, CCKAR, SSRP1, GNAI1, SNX4, NFKBIZ, MCU, SENP5, PRKACB, PTGDR, CLSTN3, SLC30A5, LZTS1, PRKAA1, SLC20A2, SMAD4, KDM3A, ZNF280B, ZSCAN21, SLC35A1, ZNF335, SP3, TFCP2, RAB27A, RNF19A, ZNF579, ZKSCAN5, PKN1, PRUNE2, ROCK2, SLC6A8, RTN4, RAB3A, SPOCK1, GFRA1, MARK1, ZNF76, AKT2, IRF6, SLC7A4, IKBKB, LPAR3, FBXL20, MEF2A, SLC25A20, DLG4, MAP1B, ZBTB22, WDR5, RPS6KC1, NRXN1, BNC2, ATF5, QPCTL, RBMX, RALA, BCAT1, KCNQ4, ZBTB10, PDLIM4, FABP3, SHISA6, NMT2, GIPC1, BCL6, L3MBTL3, ID4, SLC35A2, PTPRM, AGO2, USP8, GLIS2, ZNF286A, CDH11, ACHE, HMGXB3, ZNF239, HAP1, HDAC10, RAB33B, MAP2K6, LRFN1, SLC31A2, EPS15, ZGPAT, KLF13, SNRK, EZH2, PDK1, GPR68, PRMT2, PICK1, HOXA7, ZNF865, SNX9, SLC12A6, HOPX, ADAM15, TLX3, RAB6A, EEF2K, PIP5K1B, EEA1, TRPM8, EDA, LRRTM1, SMAD7, NWD2, SLC27A1, ADORA1, MAGT1, ABCG4, CAPRIN1, YWHAG, HOXD1, SPARCL1, CDK8, TRPC1, TRIM28, BRD2, ZNF169, FGF9, TERF2, CXCR4, NFX1, MAST1, CAMK1D, KCNA4, ERAP1, PI4K2B, SIRT5, BMPR2, MAPK9, SLC1A6, FXYD6, CSNK1D, RPL10A, SLC31A1, RASGRF2, IFNAR2, GFRA3, PDE10A, SLC2A13, LMAN1, FZD4, PREPL, SLC39A14, MTCH1, UCHL1, ZNF385B, PGF, SOS1, BRPF1, ZNF296, MAP3K5, HIP1, CLSTN2, SETD7, ZNF367, RRM2B, GMEB2, CIT, SORT1, SOX4, NFYC, CASP2, CHRM2, SLC37A4, PTPRN, MEIS2, SFXN5, CDK19, ABHD17C, RIMS2, ZBTB8B, NCAN, RELB, CDH9, PAK1, EIF2AK2, GRIN3A, PUM2, GNB4, NETO1, ANGPT2, ODC1, MAP2K7, IGSF8, ADGRL1, SPTLC2, ZFP2, PLK3, PRKG2, SH3GLB2, NCKIPSD, CTPS2, LGR5, DYRK3, MYO5A, MAPK4, CAMK4, SMARCC2, CBLN2, DACT1, SLC2A12, THAP4, PRR7, RFX7, AXIN2, SCN8A, TFB1M, CARF, LIN7C, NFRKB, PLD2, STXBP5L, CC2D1A, AHRR, ARL8A, SYT6, HOXA5, AP2B1, CNGB1, PPP1CA, CERS2, TCF7L1, HIPK3, RPL37A, ATP13A2, KCNT2, VTI1A, CRK, SLC7A5, SLC38A6, NTM, KCNC3, FOXP4, SP4, PRMT3, SGK1, SYT7, TBC1D2, CDH1, SLC35F5, ARHGEF9, ZBTB41, PTPN2, CNIH2, EGLN1, PLD1, PSMB9, ACAT1, SNAP91, FZD5, SLC25A42, SLC45A1, ADAM10, RAPH1, CAMKV, TFRC, SRGAP3, PDPK1, KCNA1, USF1, HOMER1, HNRNPLL, STK40, EIF3A, PURA, SLC33A1, APEH, VLDLR, UBP1, ADAMTS8, PARP3, CDO1, AKT3, GRIA1, ZNF266, CHUK, TRIM66, PHKG2, CDK6, WASF3, PTPRZ1, NR2C1, TBK1, PRDM15, SP1, CAMKK1, STAT5B, BCKDK, ZNF821, DOT1L, PPAT, L3MBTL1, SLC25A44, HOXB3, MAP3K1, LRRC4B, ATP1A2, ZNF784, TLX2, FOXO1, ESRRG, BMP3, APC, PTPRS, MITF, IL1RAPL1, ATF1, TMEM240, GABPA, CATSPER2, MAP4K3, FIZ1, TRPV1, ABLIM3, SLC9A1, DMXL2, LIPE, GABPB1, TADA2A, ADGRG1, ADAM17, SLC9A5, STK38L, ZNF692, PRKCD, ULK2, PPFIBP2, MRGPRD, CYP46A1, SIK3, SOX12, FAM171B, SYP, KCND1, KCNK3, ZNF449, SLC11A2, SLC27A4, ZBTB46, IL7, HOXA10, ADAM11, ABR, SLC8A3, GAK, KCNQ5, TLR3, PDE2A, TACC3, TGFBR1, ATP2B2, ADGRG6, SLC24A3, NUDT7, CSK, OPRK1, GPR27, PRKD3, CYP2U1, PLK2, ITGA7, TRIB1, YEATS4, PANX2, ARFGEF2, CNTN2, PRKAB1, NMU, GPR157, ARPC5L, KAT2B, APBA1, HIPK1, KCNC1, PRMT8, TTBK1, NECAB2, ADIPOR1, HDAC5, TRIB2, ELF2, MAP2K3, PTGIR, KCNA2, ID3, HES5, KMT2B, HEY2, NR2F6, EEF1A2, MMP25, NPC1, GRIA2, SLC25A29, ADAM23, TYRO3, IQSEC3, BMPR1A, TRIM33, PRLR, ISL1, GABBR2, PDE4C, DNAJB1, PBX4, CNN3, CNTNAP4, GPRC5C, PIP5K1C, IKZF4, SFXN3, AFF1, SNAPC4, FCGRT, ADCK1, SLC44A2, ATP8A2, GPR176, PIK3R4, NTRK3, XPA, TENM3, MLXIP, NRBP2, CAP1, SCN1A, KDM6A, GPR137, ATP2B4, CD44, HNRNPU, MYT1, MECP2, CSDE1, SCYL2, TRAP1, IL17RC, KIF3B, ABCD2, KCNK1, SLC23A2, EBF3, PRKAR1B, RPL35, ABAT, HABP4, PLAG1, ZFP1, TLK2, SLC46A1, STRN3, ZNF362, BRSK2, GALR1, SLC38A7, ITGB5, KDM4B, ADCY6, ZBTB7B, LANCL2, CBR1, SUV39H1, GNAI2, PDE4D, GPC1, SGK3, HMGB2, HMX1, SYT3, PDIA3, ZNF18, GPBP1L1, SLITRK3, ABCC5, RASGRF1, FER, EPHB2, NAPB, SLC25A35, PHB2, ZNF507, NR2F2, PTGES2, CASP3, HOXA4, ELAVL4, PKN2, ULK3, SMARCA2, BDNF, RAB11FIP5, ABHD2, TRRAP, MYEF2, PRRT1, ABHD17B, ADGRA1, NFIC, CALCRL, RPL13A, XPNPEP3, ABCA7, TEAD1, NPTXR, PIK3R3, RPS8, DNMT3A, SLC16A7, POU3F2, HSP90AB1, KHSRP, ITGA4, NFE2L1, POU2F2, HNRNPH2, PACSIN1, EFNA5, SENP8, LITAF, SLC15A4, SOX10, RGS10, KCTD16, NSG2, CEBPG, SLC43A2, CDK9, ZNF174, GNB1, ZNF219, RNF34, MAX, CREB5, NPAS3, HDAC9, PI4KB, NSDHL, POU4F1, ZFP30, HMGB3, SLC39A9, SLC26A2, DLG2, CYP1B1, FILIP1, PLCXD3, ZNF740, EIF4EBP2, KCNJ10, PPFIA4, KCNK2, PLCD4, HOXC4, HTR7, GRK4, AKT1, CSNK2B, E2F6, FBXO10, NRG1, EBF1, MAP2, KCNA6, SLC35B1, SIPA1L1, USP21, GPR85, VCPIP1, ABCB6, SLC16A9, ATP2B3, ONECUT2, STK32C, PRKAR2B, NGFR, NCDN, SNAP29, KIT, RPL3, THAP2, ATP6V1B2, MYO9B, TGFB3, ATP6V1C2, GCK, SPHK2, JUND, GPR35, SIPA1L3, STON2, PREB, ARHGDIA, HOXB7, OSBPL2, IL10RB, ZNF423, SLC19A2, PTPRR, KLF16, CACNG2, BMP2K, ADCY7, NR1D2, SLC9B2, TSC22D2, DEGS1, NR4A2, SLC7A6, YBX3, HDAC2, KIFAP3, RPL13, ZNF292, SLC37A1, NTRK1, CAPN1, ZNF318, PBRM1, ACVR2A, STX1A, ADCK2, AP3S2, LAMC1, ZNF800, OPN3, WASF1, MAST3, AXIN1, SMARCAL1, KCNH1, SETBP1, KLHL17, BLM, SLC7A2, NR1D1, ETV6, CX3CL1, TNFSF12, MAP3K7, ACTG1, SLC30A1
